Source: Rummagene, which extracts columns of genes from supplementary tables. Genes are given as human symbols even where the study used another organism, and not in the table's order.

Genes (14): BBS9, C12orf57, C2, C3, C4A, C5, C6, C7, C9, NUCLEOLIN, PLAC8, POLR3H, SUPT20H, TBL1XR1
Column: plants-11-02132.nxml--Sample_ID
Caption: were labeled as “100% Pure Essential oil” or “100% pure Therapeutic Grade Essential oil” (**Table 1**)  Available information on commercial sweet birch samplesC1C2C3C4C5C6C7C8C9C10C11C12C13C14C15C16C17C18C19C20C21C22C23C24C25C26C27

Paper: PMC9412571
